Source: Rummagene, which extracts columns of genes from supplementary tables. Genes are given as human symbols even where the study used another organism, and not in the table's order.

Genes (173): CHD1, NAP1L3, GTF2H3, GPR88, HPGDS, RUFY2, THOC2, GLT8D2, COL6A1, HAUS2, ERAP2, IL10RA, GNA14, RIOK3, PSMB10, DDR2, DDX3Y, ERLIN2, SC5D, UGCG, SPAG9, MYL6B, POLR1B, IL11RA, SNRNP70, NFKBIA, DIP2A, POP5, PPP1R3C, ARL3, LOX, TMEM243, ARGLU1, PTGS2, ATP8B4, PTGS1, KCNMB1, CD58, SLC5A3, TCFL5, RPL37A, EIF5A, GLYR1, ITGA5, IL1R1, VAMP8, CCNG2, EFNB2, MCL1, PTN, ADAMTS9, RAB40B, NUDT1, KLF7, NTAN1, NR4A3, TBCC, HSPA2, GTF2H5, TM6SF1, RIMS3, PLEC, TMEM14B, PDZRN4, ZDHHC4, TBL1XR1, AKIP1, SYNC, ZFYVE21, TRIL, EAPP, LPAR6, ESF1, MTA1, SMCO4, KDM6B, WIF1, RUFY3, B3GALNT1, RAPGEF1, AMIGO2, SGMS1, BBLN, TMEM259, RLF, RNF19A, ACOT13, FBXW12, SEC23A, TXNDC15, FERMT2, MAGI1, PEX12, GDE1, BEX4, CCNL1, MAFF, EPHA3, YBX3, HTR2B, SLC2A3, MINDY2, TLR7, ITFG1, FKBP5, PXN, FGGY, CRYZL1, PARVA, PTPN22, JUNB, SPG21, SAMSN1, TNFRSF11B, LONRF1, VEGFA, SMC2, THBS4, RND1, GSN, NR4A1, LCAT, PIGF, CSF1, UNC45A, ORC3, ZNF160, IL6ST, AKT2, EMP1, JUN, TMEM230, TMEM187, DICER1, DERA, LRRFIP1, NOL7, SGPP1, BHLHE41, STAT5B, AGA, RPA1, DEPTOR, ZNF587, FOSL2, NUDT11, STC1, CARD8, CASP1, EML1, PRSS23, PRELP, EBLN2, MS4A2, MGAT4A, NCK1, PRRC2C, HLA-DQB1, GADD45B, SCAF11, NKTR, CYP1B1, POLR2I, ZFP36, KMT5A, KCNN4, PNMA8A, SERPINB6, TBCB, MYC, SFPQ, TNFAIP3, NDUFB8
Column: Table2.XLSX-Sheet1-Gene
Caption: Click here for additional data file

Genes (56): DDX3Y, SLC5A3, CASP1, GLT8D2, TMEM230, GADD45B, TNFAIP3, YBX3, CCNL1, NFKBIA, HTR2B, VEGFA, PRSS23, EPHA3, HPGDS, TLR7, GTF2H5, NTAN1, SMCO4, NAP1L3, TBL1XR1, NR4A1, STC1, ACOT13, PNMA8A, MYL6B, SLC2A3, MCL1, JUN, LONRF1, JUNB, ITGA5, RLF, HLA-DQB1, MYC, EFNB2, PTGS2, TM6SF1, B3GALNT1, THBS4, IL10RA, SFPQ, KCNN4, FKBP5, FOSL2, EMP1, PTN, PTGS1, EML1, IL11RA, MAFF, PSMB10, ZFP36, SAMSN1, TRIL, CHD1
Column: fmolb-08-748360.nxml--Genes
Caption: PRSS23, NTAN1, TM6SF1, MAFF, TNFAIP3, MCL1, TMEM230, HLA-DQB1, GADD45B, IL11RA and RLF (Figure 1E; **Table 1**)  57 common DEGs for OA in the GSE55235 and GSE55457 datasetslogFCEMP1PTNITGA5IL10RAFOSL2EPHA3ZFP36STC1TRILCHD1HTR2BACOT13SFPQCCNL1NAP1L3B3GALNT1GLT8D2CASP1GTF2H5EML1PTGS2YBX3HPGDSTHBS4SMCO4NR4A1FKBP5TLR7DDX3YNFKBIAJUNBPTGS1MYL6BSLC2A3SAMSN1XISTLONRF1TBL1XR1VEGFASLC5A3EFNB2MYCJUNPNMAL1PSMB10KCNN4PRSS23NTAN1TM6SF1MAFFTNFAIP3MCL1TMEM230HLA-DQB1GADD45BIL11RARLF

Genes (268): ITGAV, THBS4, TNFAIP3, OLFM1, AOX1, CCL8, NTAN1, SAT1, ACKR3, NDUFA3, MT1G, TMEM135, LONRF1, LILRB2, AK1, SOX17, AIF1, SSPN, MT1X, TM6SF1, HLA-DPB1, ICAM1, DOCK2, H1-10, TYMS, COL16A1, DOCK4, TPSAB1, TBC1D8, ALDH2, CRABP2, PMAIP1, KCTD9, SRSF7, IL11RA, CLTC, FKBP5, VGLL4, SLC43A3, PRSS23, P4HB, IRAK3, RAP2B, TWIST1, GPX7, PSMB10, CXCL8, SMCO4, DPT, ITPKC, MNDA, JUN, FADS3, ZFP36L2, RSL1D1, FHL5, EPHA3, ELF1, LMO2, PLXDC1, MYO1F, FOLR2, ENTPD1, METAP2, PCOLCE, DOK2, TRIL, HNMT, SINHCAF, PTPN6, HEG1, IDI1, SLC67A1, FMO2, LRRC15, CD37, DDX24, PTP4A1, SFPQ, ZFP36, OLFML2B, DPYSL3, CCDC59, CHORDC1, PSMB9, GPX3, GTF2H5, FAM107A, TRIB2, PPIC, GRN, DDX3Y, RCBTB2, EBF2, IFI27, PTPRD, UNC119B, LTBP3, CRIP1, CFLAR, VCAN, SLC2A3, GJA4, RGS2, APOD, FAP, NAP1L1, SLC7A7, BTN3A3, GLRX, LASP1, PFKFB3, TBL1XR1, GSAP, GCHFR, PTEN, DYNLL1, PLA2G15, MCL1, NFKBIA, ICAM3, LMCD1, PENK, LAMA2, PRKCA, APLP2, ADAMTS5, THY1, ASNS, DENND2B, TMEM38B, PTGS1, B3GALNT1, GCH1, ANGPTL2, FCGRT, PROS1, SLC9D1, ADA, VWA5A, HTR2B, TPPP3, ARHGEF40, TRAF3IP2, SERPINE1, ADAMTSL3, SEMA3A, NOX4, GADD45B, CEBPD, TCERG1, CD52, MYL6B, PLN, CXCL3, SPARC, DNAJB1, SH3BGRL3, SCML1, MTMR11, SLCO2A1, NGDN, C14orf132, CLDN5, CRISPLD2, FNDC4, ARHGAP25, MAP3K8, CHD1, ITGA5, TREM2, YBX3, HSPD1, RAN, BTG3, PTGS2, NCF1, OLR1, SAMSN1, RRAGC, VEGFA, IRF1, CCNL1, STC1, HLA-DQB1, USP47, GNE, PTGER4, IRS1, DUOX2, GLT8D2, H2AZ2, SELL, GNPDA1, SELPLG, SEMA5A, CTSB, DUSP10, VEGFC, MAFF, MXI1, TLR7, SLC5A3, CYP26B1, KCNN4, XYLT1, EML1, NDRG1, BGN, PTN, COL1A2, NR4A2, ZBTB43, FCER1A, GUK1, PRNP, SLC46A3, PTPRF, GAL3ST4, FRMD4B, AQP1, KLF4, CASP1, CHST7, MFAP5, RRAD, TMEM230, MYC, MMP1, TMEM51, PTGDS, CD83, SMAD7, HPGDS, EFNB2, RLF, GUSB, MT1HL1, PTPRG, RGS19, TGFBR3, JUNB, PNMA8A, NUCB1, NR4A1, CD300A, EMP1, CLEC4A, NCOA3, EDNRB, PLK3, FZD1, FOSL2, ANKH, APOB, SLCO4A1, CBX1, PRMT2, CCR1, NAP1L3, LST1, ADGRF5, PPP1CC, ARL4A, LYZ, IL10RA, ACOT13, CDC42EP4
Column: Table1.XLSX-Sheet1-Gene
Caption: Click here for additional data file

Paper: PMC8784753
